Paper: PMC10279759
Source: Rummagene, which extracts columns of genes from supplementary tables. Genes are given as human symbols even where the study used another organism, and not in the table's order.

Column: 41421_2023_563_MOESM1_ESM.pdf-7-Antigen
Caption: 1a. The clinical and pathological characteristics of this cohort were presented in Supplementary Table **S1**  Supplementary information
Genes (21): CD7, LAG3, CTLA4, CD27, IL7R, TNFRSF4, CD5, KLRB1, CD2, CD44, CCR7, CCR4, PTPRC, CD9, CCR5, CD28, ICOS, B3GAT1, CD69, CXCR3, CD4
